Paper: PMC10136463
Gene lists read by software from the paper's tables and supplementary files (Rummagene). Names were converted to human gene symbols, whatever the organism studied; row order is not kept.

Column: cimb-45-00237.nxml--Genes
Caption: for the corresponding genes, including KDM5C, KDM6B, KDM8, KDM4A, and JMJD7, were summarized in **Table 1**  Forward and reverse primer sequences of selected genesKDM5CKDM6BKDM8KDM4AJMJD7
Genes (5): KDM8, KDM6B, KDM4A, KDM5C, JMJD7
